Paper: PMC10575977
Gene lists read by software from the paper's tables and supplementary files (Rummagene). Names were converted to human gene symbols, whatever the organism studied; row order is not kept.

Column: 41525_2023_Article_374.nxml--Gene
Caption: Between April **1**  Description of germline pathogenic variants that were missed by somatic testing in patients with advanced cancerBRCA1CDKN2ACHEK2MLH1MSH2PALB2PMS2ATMMITFTP53MSH6
Genes (11): ATM BRCA1 CDKN2A CHEK2 MITF MLH1 MSH2 MSH6 PALB2 PMS2 TP53
